Source: Rummagene, which extracts columns of genes from supplementary tables. Genes are given as human symbols even where the study used another organism, and not in the table's order.

Genes (370): ACHE ACTBL2 ADAM12 ADAM33 ADAM8 ADAMTS14 AGR2 AKR1B10 AKR1B15 ALB AMH ANGPTL8 ANXA8 APBA2 APCDD1L AQP9 ARL14 ARTN AURKB B3GALT5 B4GALNT4 BARX1 BLACAT1 C11orf86 C19orf81 C1QL1 C6orf141 CACNG6 CALY CAPN8 CCDC196 CCL11 CCL13 CCL19 CCL21 CCL26 CCL7 CCN5 CCNA1 CCNO CDC20 CDH3 CDHR4 CDK5R2 CHGA CHI3L2 CHRDL2 CHRM1 CHRNB2 CHST6 CIDEC CILP CILP2 CLDN6 CLMP CLVS2 CNFN COL10A1 COL11A1 COL22A1 COL26A1 COL7A1 COL8A2 COMP CORO6 CPA4 CPN2 CPNE6 CPNE7 CPXM1 CRABP1 CRHR1 CRP CSF2 CST6 CXCL1 CXCL5 CXCL6 CXCL8 CYP17A1 CYP24A1 CYP2A6 DAW1 DES DGKI DMRT3 DPP6 DPYSL4 DQX1 DUOXA1 EDN3 EGF EGFL6 EPHA10 EPS8L1 EPS8L3 EREG ERFE ERVFRD-1 ERVW-1 ETV4 F11 F3 FAM133A FBN2 FDCSP FGF5 FGFBP1 FLNC FNDC4 FOXI2 FRMD5 FSTL4 FXYD3 G6PC1 GABRB1 GAD1 GALR1 GCK GCKR GCOM1 GFPT2 GJB3 GJB4 GJB5 GJB6 GNG4 GOLGA6L2 GPR87 GPRC5A GREM1 GREM2 HAMP HAS1 HMGA1 HMGA2 HP HS3ST3A1 HS6ST3 HTR3A IGDCC4 IGF2BP2 IGF2BP3 IGFBP1 IGFL2 IL11 IL1R2 IL20RB IL2RA IL31RA IL5 IL6 INHA INHBE ISLR ITGA2B ITPKA IVL IYD KCNH3 KCNK17 KCNS1 KCTD8 KIRREL3 KLHDC7B KLK10 KLK5 KLRG2 KREMEN2 KRT13 KRT14 KRT15 KRT17 KRT19 KRT25 KRT34 KRTAP2-3 LAIR2 LAMB3 LAMP5 LBP LCN2 LEFTY1 LEFTY2 LEP LHX2 LMO1 LOXL1 LPAR3 LRRC15 LUM MAGEA10 MAGEC3 MAGEL2 MAPK8IP2 MARCO MATN4 MCEMP1 MDFI MDK MELTF MFAP2 MFAP4 MFSD2A MISP MLANA MMP1 MMP12 MMP13 MMP7 MMP9 MNX1 MOCOS MS4A8 MSC MT1A MT1M MT1X MUC12 MYBL2 MYMX MYO1A NAT16 NEB NICOL1 NIPAL4 NMU NUDT11 ONECUT2 OR1L8 OTC OXGR1 P3H3 P4HA3 PACRG PADI3 PAGE2B PAGE5 PAH PANX2 PCBP3 PDGFRL PDPN PGC PI3 PIANP PITX1 PITX2 PKP3 PLA2G2A PLA2G2D PLCG2 PLEKHS1 PLG PLTP PLXNB3 POPDC3 PPM1E PPP1R1A PPP2R2C PRG4 PROM2 PRPH PRSS22 PRSS3 PTGER1 PTPRH PTPRN PTPRZ1 PTX3 PYCR1 RARRES1 RASL11B RFLNA RGS20 ROS1 RPTN RSPO4 RTL4 S100A7 SAA1 SAA2 SAA2-SAA4 SAA4 SACK1A SACK1E SBSN SCEL SCNN1G SCRG1 SCX SERPINA3 SERPINB2 SERPINB5 SERPINF1 SFN SHOX2 SIX2 SLAMF9 SLC12A8 SLC13A2 SLC18A2 SLC18A3 SLC22A8 SLC30A8 SLC34A1 SLC34A2 SLC38A5 SLC52A1 SLC6A18 SLC7A4 SLN SLPI SOX2 SP5 SPHK1 SPMIP2 SRPX SRPX2 ST6GALNAC5 STEAP3 STMN2 SULT1A2 SV2C SYT8 TAS2R3 TAS2R50 TBL1Y TCN1 TDRD1 TFPI2 TGM5 TLCD3B TLL2 TM4SF19 TMEM145 TMEM158 TMEM174 TMPRSS11D TNNI3 TNNT1 TNNT3 TPBGL TPSG1 TREM1 TRIM29 TRIM46 TRIM54 TRIML2 TROAP TRPM8 TUBB3 TWIST2 UBE2C UBE2U UCHL1 UCN2 UNC5D VGF VSTM2L VWA3A WFDC10B WFDC12 WFDC5 WNT7B ZIC2 ZNF804B ZNF99 ZP1 ZPLD1
Column: DataSheet_1.xlsx-diff-gene
Caption: Click here for additional data file

Paper: PMC10701739
